Paper: PMC5933973
Gene lists read by software from the paper's tables and supplementary files (Rummagene). Names were converted to human gene symbols, whatever the organism studied; row order is not kept.

Column: ajas-31-6-775.nxml--Gene
Caption: AC_000176[521074], AC_ 000176[539597], AC_000176[520668], NC_00176[515000], AC_000162[540204], AC_000162[528459], respectively, 17 pairs of PCR primers (P1–P17, **Table 1**)  Information on the primer sequences within six keratin (KRT) genes in Chinese Merino (Xinjiang type) sheepKRT27KRT31KRT36KRT38KRT81KRT85
Genes (6): KRT27 KRT31 KRT36 KRT38 KRT81 KRT85
